Gene lists read by software from the paper's tables and supplementary files (Rummagene). Names were converted to human gene symbols, whatever the organism studied; row order is not kept.

Genes (2411): A2M, AACS, AAK1, AAMP, AAR2, AARS1, AARSD1, AASDHPPT, ABCE1, ABCF1, ABCF2, ABCF3, ABHD14B, ABI1, ABR, ABRAXAS2, ACACA, ACAP1, ACAT1, ACAT2, ACBD3, ACBD6, ACLY, ACO1, ACO2, ACOT1, ACOT13, ACOT7, ACP1, ACSS2, ACTB, ACTBL2, ACTC1, ACTL6A, ACTN1, ACTN4, ACTR10, ACTR1A, ACTR1B, ACTR2, ACTR3, ACTR5, ACY1, ACYP1, ADA, ADAR, ADD1, ADD2, ADH5, ADI1, ADISSP, ADK, ADO, ADPRS, ADRM1, ADSL, ADSS2, AFG2A, AGFG1, AGL, AGR2, AHCY, AHCYL1, AHNAK, AHNAK2, AHSA1, AIFM2, AIMP1, AIMP2, AIP, AK1, AK2, AK6, AKAP10, AKAP12, AKAP13, AKR1A1, AKR1B1, AKR1B10, AKR1C1, AKR1C2, AKR1C3, AKR1D1, AKR7A2, AKT1, AKT1S1, AKT2, ALB, ALDH16A1, ALDH18A1, ALDH1A1, ALDH1A3, ALDH1B1, ALDH2, ALDH3A1, ALDH3A2, ALDH7A1, ALDH8A1, ALDH9A1, ALDOA, ALDOC, ALG13, ALKBH5, ALMS1, ALYREF, AMD1, AMPD2, ANAPC1, ANAPC10, ANAPC2, ANAPC7, ANKFY1, ANKHD1, ANKRD17, ANKRD28, ANKRD40, ANKRD52, ANLN, ANP32A, ANP32B, ANP32E, ANXA1, ANXA11, ANXA2, ANXA3, ANXA4, ANXA5, ANXA6, ANXA7, ANXA8L1, AP1B1, AP1G1, AP1M1, AP1S1, AP1S3, AP2A2, AP2B1, AP2M1, AP2S1, AP3B1, AP3D1, AP3M1, AP3S1, APEH, APEX1, API5, APIP, APMAP, APOBEC3D, APPL1, APRT, ARAF, ARCN1, ARF1, ARF4, ARF5, ARF6, ARFGAP1, ARFGAP2, ARFGAP3, ARFGEF1, ARFIP1, ARG1, ARHGAP1, ARHGAP12, ARHGAP17, ARHGAP18, ARHGAP35, ARHGAP5, ARHGDIA, ARHGEF1, ARHGEF10, ARHGEF2, ARIH1, ARIH2, ARL2, ARL3, ARL6IP1, ARMC1, ARMC6, ARPC1A, ARPC1B, ARPC2, ARPC3, ARPC4, ARPC5, ARPC5L, ARPIN, ARRB2, ASB9, ASCC1, ASCC3, ASMTL, ASNS, ASPSCR1, ASS1, ATE1, ATG12, ATG3, ATG4B, ATG5, ATG7, ATIC, ATL2, ATL3, ATP5F1A, ATP5F1B, ATP5F1C, ATP6V1A, ATP6V1B2, ATP6V1C1, ATP6V1D, ATP6V1E1, ATP6V1H, ATXN10, ATXN1L, ATXN2, ATXN2L, AURKA, AVL9, BABAM1, BAG2, BAG3, BAG6, BAIAP2L1, BAX, BCAR1, BCCIP, BCL10, BDH2, BICD2, BID, BIRC6, BKGD, BLMH, BLTP2, BLVRA, BLVRB, BOLA2, BPGM, BPNT1, BRAT1, BRCC3, BROX, BTF3, BTF3L4, BUB3, BUD23, BUD31, BYSL, BZW1, BZW2, C11orf68, C11orf98, C8orf33, CA2, CA8, CAB39, CACYBP, CAD, CALD1, CALM1, CALR, CALU, CAMK1D, CAMK2D, CAMK2G, CAND1, CANX, CAP1, CAP2, CAPG, CAPN1, CAPN2, CAPNS1, CAPRIN1, CAPZA1, CAPZA2, CAPZB, CARHSP1, CARM1, CARNMT1, CARS1, CASP3, CASP6, CASP7, CASP8, CAST, CASTOR1, CASTOR2, CAT, CAVIN1, CBFB, CBR1, CBR3, CBX3, CC2D1B, CCAR2, CCDC124, CCDC22, CCDC25, CCDC43, CCDC50, CCDC6, CCDC97, CCNB1, CCS, CCT2, CCT3, CCT4, CCT5, CCT6A, CCT7, CCT8, CCZ1, CD180, CD2AP, CD2BP2, CDC123, CDC16, CDC20, CDC23, CDC27, CDC34, CDC37, CDC42, CDC42BPB, CDC42EP4, CDK1, CDK2, CDK4, CDK5, CDK6, CDK7, CDR2L, CDV3, CELF1, CEP128, CERT1, CES1, CFAP20, CFAP298, CFAP36, CFL1, CFL2, CHAC2, CHD1L, CHM, CHMP1A, CHMP1B, CHMP2A, CHMP3, CHMP5, CHMP7, CHORDC1, CHRAC1, CHUK, CIAO1, CIAO2A, CIAPIN1, CIP2A, CIT, CKAP5, CKB, CLASP1, CLASP2, CLIC1, CLIC4, CLINT1, CLIP1, CLIP2, CLNS1A, CLP1, CLTA, CLTC, CLUH, CMBL, CMIP, CMPK1, CMTR1, CNDP2, CNN2, CNN3, CNOT1, CNOT12, CNOT3, CNOT7, CNOT9, COASY, COG5, COG7, COMMD1, COMMD2, COMT, COPA, COPB1, COPB2, COPE, COPG1, COPG2, COPS2, COPS3, COPS4, COPS5, COPS6, COPS7A, COPS7B, COPS8, COPZ1, CORO1B, CORO1C, CORO7, COTL1, CPLX2, CPNE1, CPNE2, CPNE3, CPNE8, CPOX, CPPED1, CPS1, CPSF3, CPSF6, CPSF7, CRADD, CRIP1, CRIP2, CRK, CRKL, CRLF3, CROCC, CROT, CRYZ, CS, CSDE1, CSE1L, CSK, CSNK1A1, CSNK2A1, CSNK2A2, CSNK2B, CSRP1, CSRP2, CSTA, CSTB, CTBP1, CTBP2, CTDP1, CTNNA1, CTNNBL1, CTNND1, CTPS1, CTPS2, CTSA, CTSB, CTSD, CTSL, CTSZ, CTTN, CTU2, CUL1, CUL2, CUL3, CUL4A, CUL4B, CUL5, CUTC, CWF19L1, CYB5R4, CYCS, CYFIP1, CYRIB, CZIB, DARS1, DBN1, DBNL, DBR1, DCAF7, DCD, DCK, DCPH1, DCPS, DCTD, DCTN1, DCTN2, DCTN3, DCTN4, DCTN6, DCTPP1, DCUN1D1, DCUN1D5, DCXR, DDAH1, DDB1, DDI2, DDT, DDX1, DDX17, DDX19A, DDX20, DDX24, DDX39A, DDX39B, DDX3X, DDX3Y, DDX42, DDX46, DDX5, DDX59, DDX6, DECR1, DEK, DENND10, DENR, DERA, DFFA, DHFR, DHPS, DHX15, DHX29, DHX30, DHX36, DHX57, DHX9, DIAPH1, DIMT1, DIP2B, DIS3, DIS3L2, DKC1, DLD, DLGAP4, DLGAP5, DLST, DNAAF10, DNAAF5, DNAJA1, DNAJA2, DNAJB1, DNAJB4, DNAJB6, DNAJC2, DNAJC7, DNAJC8, DNAJC9, DNM1, DNM1L, DNM2, DNMT1, DNPEP, DNPH1, DOCK7, DOHH, DPH5, DPP3, DPP9, DPYSL2, DPYSL3, DPYSL5, DRG1, DRG2, DSC1, DSG1, DSP, DSTN, DTD1, DTD2, DTYMK, DUS1L, DUS2, DUS3L, DUSP12, DUSP23, DUSP3, DUT, DVL2, DYNC1H1, DYNC1I2, DYNC1LI1, DYNC1LI2, DYNLRB2, DYNLT1, ECD, ECH1, ECHDC1, ECHS1, ECI1, ECPAS, EDC4, EDF1, EEF1A1, EEF1A2, EEF1AKMT4, EEF1B2, EEF1D, EEF1E1, EEF1G, EEF2, EEF2K, EFHD2, EFL1, EFTUD2, EGLN1, EHBP1, EHD1, EHD2, EHD4, EIF1, EIF1AD, EIF1AX, EIF2A, EIF2AK2, EIF2B1, EIF2B2, EIF2B3, EIF2B4, EIF2B5, EIF2D, EIF2S1, EIF2S2, EIF2S3, EIF3A, EIF3B, EIF3C, EIF3D, EIF3E, EIF3F, EIF3G, EIF3H, EIF3I, EIF3J, EIF3K, EIF3L, EIF3M, EIF4A1, EIF4A2, EIF4A3, EIF4B, EIF4E, EIF4E2, EIF4G1, EIF4G2, EIF4H, EIF5, EIF5A, EIF5B, EIF6, EIPR1, ELAC2, ELAVL1, ELMO2, ELOB, ELOC, ELP1, ELP2, ELP3, EML1, EML2, EML4, ENAH, ENO1, ENO2, ENO3, ENOPH1, ENOSF1, EP300, EPB41L1, EPB41L2, EPHX2, EPRS1, EPS8L2, ERAP1, ERC1, ERCC6L, ERF, ERI1, ERI3, ERO1A, ERP29, ERP44, ESD, ETF1, ETFA, ETFB, ETNK1, EWSR1, EXOC4, EXOC6, EXOC7, EXOC8, EXOSC1, EXOSC2, EXOSC3, EXOSC4, EXOSC6, EXOSC9, EZR, FABP5, FADD, FAF1, FAH, FAHD1, FAHD2A, FAM114A1, FAM120A, FAM50A, FAM91A1, FANCI, FARSA, FARSB, FASN, FAU, FBL, FBLIM1, FBXL18, FBXO17, FBXO22, FBXO3, FDPS, FDXR, FEN1, FERMT1, FERMT2, FH, FHL1, FHL2, FHOD1, FKBP1A, FKBP3, FKBP4, FKBP5, FLG2, FLII, FLNA, FLNB, FLYWCH2, FMR1, FN3K, FN3KRP, FNBP1, FNBP1L, FNTA, FNTB, FOCAD, FOXK1, FRG1, FRYL, FSCN1, FTO, FTSJ1, FUBP1, FUBP3, FUS, FXR1, FXR2, G3BP1, G3BP2, G6PD, GABARAP, GABARAPL2, GALE, GALK1, GALK2, GALM, GALT, GAMT, GANAB, GAPDH, GAPVD1, GARS1, GART, GBE1, GCLC, GCLM, GCN1, GDI1, GDI2, GEMIN4, GEMIN5, GEMIN6, GET3, GET4, GFPT1, GFPT2, GFUS, GGA2, GGCT, GGPS1, GID4, GIGYF2, GINS1, GINS3, GINS4, GIPC1, GIT1, GLA, GLO1, GLOD4, GLRX3, GLS, GLUD1, GMDS, GMFB, GMPPA, GMPPB, GMPR2, GMPS, GNAS, GNB1L, GNB4, GNE, GNL1, GNL3L, GNPDA1, GNPNAT1, GOLGA3, GOPC, GORASP2, GOT1, GOT2, GPD1L, GPHN, GPI, GPKOW, GPN1, GPN3, GPS1, GPX2, GRB2, GRHPR, GRIPAP1, GRK2, GRWD1, GSDMD, GSDME, GSK3A, GSK3B, GSN, GSPT1, GSR, GSS, GSTK1, GSTM3, GSTO1, GSTP1, GSTZ1, GTF2A2, GTF2B, GTF2E1, GTF2E2, GTF2F1, GTF2F2, GTF2I, GTF3C5, GUK1, GULP1, GYG1, GYS1, H1-10, H1-2, H1-3, H1-4, H2AC20, H2AC25, H2AZ2, H2BC18, H2BC21, H3-3A, H3-7, H4C16, HADHB, HAGH, HARS1, HAT1, HAUS6, HBA1, HBE1, HBS1L, HCFC1, HDAC1, HDAC2, HDAC4, HDAC6, HDDC2, HDDC3, HDGF, HDHD2, HDLBP, HEATR3, HEBP1, HEBP2, HECTD1, HECTD3, HELLS, HERC4, HEXIM1, HGD, HGH1, HGS, HIBADH, HIBCH, HIF1AN, HIKESHI, HINT1, HINT3, HMBS, HMCES, HMGB1, HMGB2, HMGB3, HMGCS1, HNRNPA0, HNRNPA1, HNRNPA2B1, HNRNPA3, HNRNPAB, HNRNPC, HNRNPD, HNRNPDL, HNRNPF, HNRNPH1, HNRNPH2, HNRNPH3, HNRNPK, HNRNPL, HNRNPM, HNRNPR, HNRNPU, HNRNPUL1, HOOK3, HPCAL1, HPF1, HPGD, HPRT1, HPS6, HRNR, HS1BP3, HSD17B10, HSF1, HSP90AA1, HSP90AB1, HSP90B1, HSPA12A, HSPA14, HSPA1B, HSPA2, HSPA4, HSPA4L, HSPA5, HSPA8, HSPA9, HSPB1, HSPB8, HSPBP1, HSPD1, HSPE1, HSPH1, HTATIP2, HUWE1, HYOU1, IAH1, IARS1, IARS2, IDE, IDH1, IDH2, IDH3A, IDH3B, IDI1, IFI35, IFIT5, IFT27, IGBP1, IGF2BP1, IGF2BP3, IK, IKBKB, IKBKG, IL18, ILF2, ILF3, ILK, ILKAP, IMPA1, IMPA2, IMPDH1, IMPDH2, INF2, IPO11, IPO4, IPO5, IPO7, IPO8, IPO9, IQGAP1, IREB2, IRF2BP1, IRF2BP2, IRF3, IRGQ, IRS2, ISOC1, IST1, ISYNA1, ITCH, ITGA3, ITGB1, ITIH2, ITPA, IVNS1ABP, JMJD6, JUP, KARS1, KAT8, KCNAB2, KCTD15, KCTD5, KHDRBS1, KHK, KHSRP, KIF11, KIF1B, KIF21A, KIF2A, KIF3B, KIF4A, KIF5B, KIFBP, KIFC3, KLC1, KLC2, KLHDC4, KNTC1, KPNA1, KPNA2, KPNA3, KPNA4, KPNA6, KPNB1, KPRP, KRAS, KRT1, KRT10, KRT14, KRT16, KRT17, KRT18, KRT2, KRT4, KRT5, KRT6A, KRT6B, KRT7, KRT77, KRT78, KRT8, KRT80, KRT81, KRT82, KRT9, KYAT3, KYNU, L3HYPDH, LACTB2, LAMA5, LAMB1, LAMTOR4, LANCL1, LANCL2, LAP3, LARP1, LARP4, LARP4B, LARS1, LASP1, LCMT1, LCN1, LDB2, LDHA, LDHB, LGALS1, LGALS3, LGALS7, LGALSL, LIG1, LIMCH1, LIMD1, LLPH, LMAN1, LMCD1, LMNA, LMNB1, LONP1, LPIN1, LPP, LRBA, LRPPRC, LRRC20, LRRC40, LRRC47, LRRC59, LRRFIP1, LRSAM1, LSM1, LSM12, LSM2, LSM4, LSM6, LTA4H, LTF, LTN1, LTV1, LUC7L, LUC7L2, LUC7L3, LUZP1, LXN, LYPLA1, LYPLA2, LYPLAL1, LYSMD2, LYZ, LZTFL1, MACF1, MAD2L1, MAGED2, MAGOH, MAP1B, MAP1LC3B, MAP1S, MAP2K1, MAP2K2, MAP2K3, MAP2K4, MAP3K20, MAP3K7, MAP4, MAP7, MAP7D1, MAPK1, MAPK14, MAPK3, MAPK8, MAPKAPK2, MAPRE1, MAPRE2, MAPRE3, MARCKS, MARK2, MARS1, MAT2A, MAT2B, MATR3, MBNL1, MCM2, MCM3, MCM4, MCM5, MCM6, MCM7, MCMBP, MCTS1, MCUR1, MDH1, MDH2, ME1, ME2, MEAK7, MEMO1, MESD, METAP1, METAP2, METTL1, METTL13, METTL16, METTL21A, METTL2A, METTL3, METTL5, MGLL, MID1, MID1IP1, MIF, MKLN1, MLF2, MLH1, MLKL, MMS19, MNAT1, MOB1A, MON2, MORF4L2, MPG, MPI, MPRIP, MPST, MRI1, MRTFB, MRTO4, MSH2, MSH6, MSN, MSRA, MSTO1, MTHFS, MTM1, MTMR2, MTMR6, MTOR, MTR, MTREX, MTUS1, MVB12A, MVD, MVK, MVP, MYD88, MYDGF, MYG1, MYH10, MYH14, MYH9, MYL12B, MYL6, MYO15B, MYO18A, MYO1B, MYO1C, MYO1E, MYOF, NAA10, NAA15, NAA16, NAA25, NAA35, NAA50, NACA, NADSYN1, NAE1, NAGK, NAMPT, NANP, NANS, NAP1L1, NAP1L4, NAPA, NARF, NARS1, NASP, NAV1, NAXE, NCAPD2, NCAPG, NCAPH, NCBP1, NCK1, NCKAP1, NCOA7, NCOR2, NDOR1, NDRG1, NDRG3, NEDD4, NEDD8, NEK9, NELFB, NEMF, NF1, NFKB1, NFKB2, NGLY1, NHERF1, NHLRC2, NIBAN2, NIF3L1, NIT1, NIT2, NLE1, NLN, NLRP2, NMD3, NME1, NME2, NME4, NME7, NMI, NMRAL1, NMT1, NMT2, NNMT, NOB1, NONO, NOP58, NOSIP, NPEPL1, NPEPPS, NPLOC4, NPM1, NPM3, NQO1, NQO2, NR2C2AP, NR3C1, NRBP1, NRCAM, NRDC, NSF, NSFL1C, NSUN2, NT5C, NT5C2, NT5C3A, NT5C3B, NT5DC1, NTMT1, NTPCR, NUB1, NUBP1, NUBP2, NUCLEOLIN, NUDC, NUDCD1, NUDCD2, NUDT1, NUDT11, NUDT14, NUDT15, NUDT16, NUDT18, NUDT2, NUDT21, NUDT3, NUDT5, NUDT9, NUFIP2, NUMBL, NUP107, NUP205, NUP214, NUP37, NUP43, NUP85, NUP88, NUP93, NUTF2, NXF1, NXN, OARD1, OAS3, OAT, OCRL, OGA, OGDH, OGFOD1, OGFR, OGT, OLA1, OPLAH, OPTN, ORC6, OSBP, OSBPL10, OSGEP, OSTF1, OTUB1, OTUD6B, OTULIN, OXSR1, P4HB, PA2G4, PAAF1, PABPC1, PABPC4, PABPN1, PACSIN2, PACSIN3, PAFAH1B1, PAFAH1B2, PAFAH1B3, PAICS, PAIP1, PAK2, PAK4, PALLD, PANK2, PANK3, PANK4, PAPOLA, PAPSS1, PAPSS2, PARD3, PARG, PARK7, PARP1, PARP4, PARVA, PATJ, PATL1, PAWR, PBDC1, PBK, PCBD1, PCBP1, PCBP2, PCMT1, PCNA, PCNP, PCYT1A, PCYT2, PDAP1, PDCD10, PDCD2L, PDCD5, PDCD6, PDCD6IP, PDCL, PDCL3, PDE12, PDE4D, PDE6D, PDHA1, PDHB, PDIA3, PDIA4, PDIA6, PDLIM1, PDLIM2, PDLIM5, PDLIM7, PDPK1, PDRG1, PDXDC1, PDXK, PDXP, PEBP1, PEF1, PEG10, PELO, PEPD, PES1, PFAS, PFDN2, PFDN6, PFKFB3, PFKL, PFKM, PFKP, PFN1, PFN2, PGAM1, PGD, PGGT1B, PGK1, PGK2, PGLS, PGM1, PGM2, PGM2L1, PGM3, PGP, PHAX, PHB1, PHF5A, PHF6, PHGDH, PHKA1, PHKB, PHPT1, PICALM, PIH1D1, PIK3R1, PIN1, PIN4, PIP4K2B, PIP4K2C, PIR, PITHD1, PITPNA, PITPNB, PKLR, PKM, PKN2, PKP1, PKP3, PLA2G4A, PLAA, PLCB3, PLCG1, PLD3, PLEC, PLEKHF2, PLIN3, PLOD2, PLP2, PLPBP, PLS1, PLS3, PMM2, PMVK, PNO1, PNP, PNPO, POF1B, POFUT1, POLA1, POLD1, POLD2, POLD3, POLE3, POLR1C, POLR2A, POLR2B, POLR2C, POLR2E, POLR2H, POLR2K, POP1, POP7, POTEI, PPA1, PPA2, PPAT, PPCS, PPIA, PPIB, PPID, PPIE, PPIF, PPIH, PPIL1, PPIL3, PPM1A, PPM1B, PPM1F, PPM1G, PPME1, PPP1CA, PPP1CB, PPP1CC, PPP1R12A, PPP1R14B, PPP1R7, PPP1R8, PPP2CB, PPP2R1A, PPP2R1B, PPP2R2A, PPP2R2D, PPP2R5A, PPP2R5D, PPP2R5E, PPP3CA, PPP4C, PPP4R1, PPP4R2, PPP4R3A, PPP5C, PPP6C, PPP6R1, PPP6R3, PPWD1, PQBP1, PRDX1, PRDX3, PRDX4, PRDX5, PRDX6, PREP, PREPL, PRIM1, PRIM2, PRKAA1, PRKAA2, PRKACA, PRKACB, PRKAG1, PRKAR1A, PRKAR2A, PRKCA, PRKCI, PRKCSH, PRKDC, PRKRA, PRMT1, PRMT3, PRMT5, PRMT7, PROCR, PRPF19, PRPF31, PRPF4, PRPF8, PRPS1, PRPS2, PRPSAP1, PRPSAP2, PRRC1, PRRC2C, PRSS1, PSAT1, PSIP1, PSMA1, PSMA2, PSMA3, PSMA4, PSMA5, PSMA6, PSMA7, PSMB1, PSMB2, PSMB3, PSMB4, PSMB5, PSMB6, PSMB7, PSMB8, PSMB9, PSMC1, PSMC2, PSMC3, PSMC4, PSMC5, PSMC6, PSMD1, PSMD10, PSMD11, PSMD12, PSMD13, PSMD14, PSMD2, PSMD3, PSMD4, PSMD5, PSMD6, PSMD7, PSMD8, PSMD9, PSME1, PSME2, PSME3, PSME3IP1, PSME4, PSMF1, PSMG1, PSMG2, PSMG3, PSPC1, PSPH, PTBP1, PTBP3, PTER, PTGES3, PTGR1, PTGR2, PTK2, PTMA, PTP4A2, PTPA, PTPN11, PTPN12, PTPN23, PTPN9, PUDP, PUF60, PUM1, PURA, PUS1, PUS7, PWP1, PXN, PYCR3, PYGB, PYGL, PYGM, QARS1, QDPR, QKI, QNG1, QRICH1, QTRT1, QTRT2, RAB10, RAB11A, RAB14, RAB18, RAB1A, RAB1B, RAB21, RAB2A, RAB35, RAB3C, RAB3GAP1, RAB3GAP2, RAB5C, RAB6A, RAB7A, RABEP1, RABGGTA, RABGGTB, RABIF, RABL6, RAC1, RACK1, RAD23A, RAD23B, RAD50, RAE1, RALA, RAN, RANBP1, RANBP10, RANBP3, RANGAP1, RAP1B, RAP1GDS1, RARS1, RASSF7, RB1, RBBP4, RBBP7, RBBP9, RBCK1, RBKS, RBM12, RBM14, RBM22, RBM3, RBM39, RBM4, RBM42, RBM47, RBM8A, RBX1, RCC2, RDX, RECQL, REL, RELA, REXO2, RFC2, RFC3, RFC4, RFK, RGS10, RHEB, RHOA, RHOC, RHOG, RHPN2, RIC8A, RICTOR, RIDA, RIMOC1, RIN3, RIOK1, RIOK2, RIOK3, RIOX2, RNASEH2A, RNASEH2B, RNASEH2C, RNF113A, RNF114, RNF181, RNF213, RNGTT, RNH1, RNMT, RNPEP, RO60, ROCK2, RPA1, RPA2, RPA3, RPAP3, RPE, RPIA, RPL10, RPL10A, RPL11, RPL12, RPL13, RPL13A, RPL14, RPL15, RPL17, RPL18, RPL18A, RPL19, RPL21, RPL22, RPL22L1, RPL23, RPL23A, RPL24, RPL26, RPL26L1, RPL27, RPL27A, RPL28, RPL29, RPL3, RPL30, RPL31, RPL32, RPL34, RPL35, RPL35A, RPL36, RPL36A, RPL36AL, RPL37, RPL37A, RPL38, RPL39, RPL4, RPL5, RPL6, RPL7, RPL7A, RPL8, RPL9, RPLP0, RPLP1, RPLP2, RPP25L, RPP30, RPP40, RPRD1B, RPS10, RPS11, RPS12, RPS13, RPS14, RPS15, RPS15A, RPS16, RPS17, RPS18, RPS19, RPS2, RPS20, RPS21, RPS23, RPS24, RPS25, RPS26, RPS27, RPS27A, RPS27L, RPS28, RPS29, RPS3, RPS3A, RPS4X, RPS4Y1, RPS5, RPS6, RPS6KA1, RPS6KA3, RPS6KB1, RPS7, RPS8, RPS9, RPSA, RPUSD2, RRAGA, RRBP1, RRM1, RRM2, RRP12, RSU1, RTCA, RTCB, RTF1, RTF2, RTL8C, RTN4, RTRAF, RUFY1, RUVBL1, RUVBL2, RWDD1, S100A10, S100A13, S100A4, S100A6, S100A9, SAAL1, SAE1, SAMHD1, SAP30BP, SAR1A, SARNP, SARS1, SART3, SAT2, SBDS, SBNO1, SCAMP3, SCLY, SCRN1, SCRN2, SCRN3, SCYL1, SDCBP, SDHA, SDSL, SEC13, SEC14L2, SEC16A, SEC23A, SEC23B, SEC23IP, SEC24A, SEC24B, SEC24C, SEC24D, SEC31A, SEH1L, SELENBP1, SEPHS1, SEPTIN10, SEPTIN11, SEPTIN2, SEPTIN6, SEPTIN7, SEPTIN8, SEPTIN9, SERBP1, SERPINB1, SERPINB12, SERPINB4, SERPINB6, SERPINB8, SERPINB9, SERPINC1, SERPINE1, SERPINH1, SET, SETD3, SETD7, SF1, SF3A1, SF3A2, SF3A3, SF3B1, SF3B2, SF3B3, SFN, SFPQ, SGTA, SH2D4A, SH3BGRL, SH3BGRL3, SH3GL1, SH3GLB1, SH3GLB2, SH3KBP1, SH3PXD2B, SHC1, SHMT1, SHMT2, SHPK, SHTN1, SKIC2, SKIC3, SKIC8, SKP1, SLC25A3, SLC25A5, SLC3A2, SLC4A1AP, SLFN13, SLK, SMAD2, SMAP1, SMARCC2, SMARCE1, SMC1A, SMC2, SMC3, SMC4, SMG8, SMG9, SMN1, SMNDC1, SMS, SMU1, SMYD5, SND1, SNF8, SNRNP200, SNRNP40, SNRNP70, SNRPA, SNRPA1, SNRPB, SNRPB2, SNRPD1, SNRPD2, SNRPD3, SNRPE, SNRPF, SNRPG, SNU13, SNW1, SNX1, SNX12, SNX17, SNX2, SNX3, SNX5, SNX6, SNX8, SOD1, SOD2, SORBS3, SORD, SOS1, SPAG5, SPAG7, SPAG9, SPART, SPATS2, SPATS2L, SPG21, SPR, SPTAN1, SPTBN1, SPTBN2, SQSTM1, SRC, SRGAP2, SRM, SRP14, SRP54, SRP68, SRP72, SRP9, SRPK1, SRPK2, SRRT, SRSF1, SRSF2, SRSF3, SRSF6, SRSF7, SRXN1, SSB, SSBP1, SSRP1, SSU72, ST13, ST6GAL1, STAM, STAMBP, STAMBPL1, STAT1, STAT3, STAT5B, STAT6, STAU1, STAU2, STIP1, STK24, STK26, STK3, STK38, STK4, STMN1, STRAP, STRIP2, STRN, STRN3, STRN4, STUB1, STXBP1, STXBP2, SUB1, SUCLG1, SUCLG2, SUGT1, SULT1A1, SULT1A4, SULT2B1, SUMO1, SUMO2, SUPT16H, SUPT4H1, SUPT5H, SUPT6H, SWAP70, SYAP1, SYNCRIP, TAB1, TACC2, TACC3, TAF15, TAGLN2, TALDO1, TANGO6, TARDBP, TARS1, TATDN1, TAX1BP3, TBC1D13, TBC1D15, TBC1D4, TBCA, TBCB, TBCC, TBCD, TBCE, TBK1, TBL1XR1, TCAF1, TCEA1, TCERG1, TCP1, TDP2, TDRD7, TES, TFG, TFRC, TGFBI, TGIF2, TGM2, TGM3, THG1L, THOC3, THOP1, THTPA, THUMPD1, THUMPD3, THYN1, TIA1, TIAL1, TIGAR, TIPRL, TJP1, TK1, TKFC, TKT, TLE3, TLK2, TLN1, TLN2, TMED10, TMED9, TMOD3, TMPO, TNFAIP2, TNPO1, TNPO3, TNS3, TOLLIP, TOM1L1, TOMM34, TOP2A, TP53I3, TP53RK, TPD52, TPD52L2, TPI1, TPM1, TPM3, TPM4, TPMT, TPP2, TPRKB, TPT1, TRAF2, TRAF6, TRAFD1, TRAP1, TRAPPC1, TRAPPC12, TRAPPC13, TRAPPC2L, TRAPPC3, TRAPPC4, TRAPPC5, TRIM16, TRIM21, TRIM25, TRIM28, TRIM4, TRIM47, TRIM65, TRIP10, TRIP12, TRIP13, TRIP6, TRMT11, TRMT112, TRMT1L, TRMT5, TRMT6, TRMT61A, TRNT1, TRUB1, TSEN34, TSG101, TSLIG3A, TSLIG3B, TSN, TSNAX, TSR1, TSR3, TSSC4, TTC1, TTC27, TTC4, TTC9C, TTI1, TTLL12, TTN, TUBA1A, TUBA4A, TUBA8, TUBB, TUBB2A, TUBB2B, TUBB3, TUBB4A, TUBB4B, TUBB6, TUBB8, TUBG1, TUBGCP2, TUFM, TWF1, TWF2, TXLNA, TXLNG, TXN, TXNDC17, TXNDC5, TXNDC9, TXNL1, TXNRD1, TYMP, TYMS, TYW5, U2AF2, UAP1, UAP1L1, UBA1, UBA2, UBA3, UBA5, UBA6, UBAC1, UBAP2, UBAP2L, UBASH3B, UBE2A, UBE2D2, UBE2D3, UBE2E2, UBE2G1, UBE2H, UBE2I, UBE2K, UBE2L3, UBE2M, UBE2N, UBE2O, UBE2Q1, UBE2R2, UBE2S, UBE2T, UBE2V1, UBE2V2, UBE2Z, UBE3A, UBE3C, UBFD1, UBL4A, UBLCP1, UBQLN1, UBQLN2, UBR4, UBR7, UBXN1, UBXN7, UCHL1, UCHL3, UCHL5, UCK2, UCKL1, UEVLD, UFC1, UFD1, UFM1, UGDH, UGGT1, UGP2, UMPS, UNC119B, UNC45A, UPF1, UPP1, URI1, UROD, UROS, USO1, USP10, USP11, USP14, USP15, USP24, USP39, USP47, USP5, USP7, USP8, USP9X, VARS1, VASP, VAT1, VAV2, VBP1, VCL, VCP, VCPIP1, VDAC1, VDAC2, VIM, VIPAS39, VPS16, VPS18, VPS25, VPS26A, VPS29, VPS33A, VPS33B, VPS35, VPS35L, VPS36, VPS45, VPS4A, VPS4B, VTA1, WARS1, WASF2, WASHC2C, WASHC3, WASHC4, WASHC5, WASL, WBP11, WBP2, WDFY1, WDHD1, WDR1, WDR4, WDR44, WDR45B, WDR5, WDR55, WDR62, WDR70, WDR73, WDR77, WDR82, WNK1, WRAP53, WRN, XIAP, XPNPEP1, XPO1, XPO4, XPO5, XPO7, XPOT, XRCC4, XRCC5, XRCC6, XRN2, XYLB, YAP1, YARS1, YBX1, YKT6, YRDC, YTHDC2, YTHDF2, YWHAB, YWHAE, YWHAG, YWHAH, YWHAQ, YWHAZ, YY1, ZC2HC1A, ZC3H15, ZC3HAV1, ZC3HAV1L, ZFYVE19, ZNF207, ZNF598, ZNF622, ZNF787, ZNRD2, ZNRF2, ZPR1, ZW10, ZYX, ZZEF1
Column: mmc7.xlsx-CTH_-vsA549_-DEqMS-gene

Genes (30): AFAP1L2, AGR2, AKAP12, AKR1C2, ANXA8L1, ASS1, CA2, CES1, CTH, DDAH2, ETNK1, HMGCS1, HSPB8, LRRC20, LXN, MAPRE2, NNMT, NT5C2, NXN, PLS1, PMM1, S100A6, SPATS2L, SULT1A4, TACC2, TGFBI, TGM2, TRA2B, TSLIG3A, VCAN
Column: mmc7.xlsx-CTH_vsA549_Up_and_Down-Unnamed_5

Genes (73): A2M, AARSD1, AGO2, ALDH1A3, APBB1IP, ARFGEF2, ARMC1, ARRB2, BCAR3, BCL10, CALB2, CALD1, CAVIN1, CDA, CKS1B, CPNE7, CTSB, CTSZ, CUTC, DCD, DDB2, DECR1, DHX9, DLGAP5, EEF1A2, EML2, EPB41L2, FBLIM1, FRG1, GCLC, GPX2, HMMR, LLPH, LONP1, LSM1, LSM6, LTF, LUC7L, LYZ, MAP7, MGMT, MIF, NUP37, NUTF2, PAPSS2, PATJ, PDLIM7, PFKFB2, POLD2, POLD3, PPP1R14B, PPP1R2B, PTER, RBMX, RIDA, RNASEH2B, RNF20, RPL35, RPL36, RPS28, SAMHD1, SCAMP3, SERPINC1, SH3BGRL, SNRNP70, SNRPG, SRSF3, STAT6, TESC, TNS4, TXN, WBP11, WDFY1
Column: mmc7.xlsx-Diffrerent_only_in_-G_A-S100A8

Paper: PMC13594467 (part 3 of 3)
